Paper: PMC7479135
Source: Rummagene, which extracts columns of genes from supplementary tables. Genes are given as human symbols even where the study used another organism, and not in the table's order.

Column: 41597_2020_Article_633.nxml--Disease
Caption: the ALS and fragile X loci by EHDn were confirmed by ExpansionHunter 3. Table **2**  Presence of pathogenic TRs in the 1115 WGS and 1000 Genomes cohortsNumber of samples with reads above pathogenic rangeALSFRAXAFRDAFECDHDCANVAS
Genes (5): COL8A2, FMR1, FXN, HTT, RFC1
